Source: Rummagene, which extracts columns of genes from supplementary tables. Genes are given as human symbols even where the study used another organism, and not in the table's order.

Genes (1121): AACS, AADAT, AARS2, AARSD1, ABAT, ABCA6, ABCB4, ABCD3, ABCF3, ABCG5, ABCG8, ABHD15, ABRAXAS2, ACAA2, ACAD10, ACAD11, ACAD8, ACADM, ACADVL, ACAP2, ACAT1, ACBD3, ACBD4, ACBD5, ACMSD, ACO1, ACOT1, ACOT13, ACOX1, ACOX2, ACSF2, ACSL1, ACSM1, ACSM2A, ACSM2B, ACSM3, ACSM5, ACY1, ACYP2, ADAMTSL4, ADAR, ADARB1, ADH6, ADK, ADPRS, ADSS1, AFG3L2, AFMID, AGL, AGMO, AGO1, AGO2, AGO3, AGXT2, AHCTF1, AHCYL2, AK2, AK3, AK4, AKAP13, AKAP17A, AKR1A1, AKR1C1, AKR1C3, AKR1D1, ALAS1, ALDH18A1, ALDH4A1, ALDH5A1, ALDH6A1, ALDH7A1, ALDH8A1, ALDH9A1, ALDOC, AMDHD1, AMT, ANKFY1, ANKHD1, ANP32E, APBA1, APEH, APH1A, APOO, APPL2, ARAF, ARCN1, ARFGAP1, ARFGAP3, ARFIP2, ARHGAP29, ARHGDIA, ARHGEF10L, ARHGEF12, ARID3A, ARL14EP, ARL15, ARL5B, ARMC10, ARMH3, ARRB2, ARSA, ARSD, ARSL, ATAD1, ATAD2, ATG2A, ATP11A, ATP2B4, ATP2C1, ATP5F1A, ATP5F1C, ATP5F1E, ATP5IF1, ATP5ME, ATP5MJ, ATP5PO, ATP6V1F, ATPAF1, ATPAF2, B4GALT1, B4GALT7, BAAT, BAD, BAX, BAZ1B, BCAP29, BCAS3, BCKDHA, BCL2L13, BCLAF1, BCO2, BDH1, BDH2, BET1L, BHMT2, BKGD, BLTP3A, BLVRB, BRAP, BRD3, BZW2, C15orf40, C19orf12, C19orf53, C1GALT1, C1orf198, C1orf35, C3orf38, C8orf33, CAAP1, CAB39L, CACYBP, CALML4, CAMK2G, CAPRIN1, CARHSP1, CARM1, CARNMT1, CBFB, CBR4, CBX3, CC2D1B, CCDC12, CCDC25, CCDC86, CCDC9, CCM2, CD40, CD46, CDC50A, CDC73, CDH2, CDK12, CDK7, CDKN2C, CDNF, CEMIP2, CFAP20, CFDP1, CFL2, CGNL1, CHCHD3, CHCHD4, CHD8, CHMP7, CIAO2A, CIAO3, CIB1, CIC, CISD1, CISD2, CLCC1, CLIP1, CLNS1A, CLP1, CLPB, CMBL, CMC4, CMPK1, CMSS1, CNDP2, CNOT10, CNOT12, COA1, COG1, COG2, COG3, COG4, COG6, COG8, COMMD8, COPB1, COPB2, COPS7A, COPZ1, COPZ2, COQ10B, COQ3, COQ4, COQ5, COQ6, COQ7, COX15, COX18, CPNE8, CPS1, CPSF6, CPT2, CRADD, CRNKL1, CRYBG1, CRYM, CRYZ, CSE1L, CSRP1, CSTF2T, CSTF3, CTCF, CTH, CTPS2, CTR9, CXADR, CYB5R2, CYCS, CYP2A6, CYP2B6, CYP2D6, CYP2J2, CYP4F11, CYP8B1, CYTH1, CZIB, D2HGDH, DAO, DBT, DCAF13, DCAKD, DCK, DCP1A, DCTD, DCTN2, DCXR, DDX10, DDX17, DDX20, DDX21, DDX31, DDX39B, DDX59, DECR1, DECR2, DGLUCY, DGUOK, DHPS, DHRS4, DHRSX, DHTKD1, DHX38, DHX9, DIABLO, DICER1, DIDO1, DIMT1, DIO1, DIS3, DLST, DMAC2L, DMGDH, DNAI3, DNAJC19, DNMT1, DNTTIP1, DOCK5, DOCK9, DOP1B, DPF2, DPH5, DPP9, DPYD, DPYS, DPYSL2, DUSP12, DUSP3, EAF1, EBNA1BP2, ECHDC1, ECHDC2, ECI1, EDC3, EDC4, EDEM3, EHMT2, EIF2B3, EIF2B4, EIF2B5, EIF4A1, EIF4EBP1, EIF4G2, ELOVL5, EMG1, EML3, ENOSF1, EP300, EP400, EPHX2, EPS15, EPS15L1, ERGIC3, ERP29, ESF1, ESYT1, ETFA, ETFB, ETFDH, ETFRF1, ETNPPL, EXOSC10, EXOSC6, EXOSC7, FAABTP, FAH, FAHD1, FAHD2A, FAM120C, FAM162A, FAM185A, FAM20C, FAM32A, FASN, FBL, FBXO2, FBXO44, FBXW11, FDXR, FECH, FGD4, FGFR4, FGGY, FHIT, FHL1, FIP1L1, FIS1, FKBP2, FLII, FMC1, FN3K, FNBP1L, FNBP4, FUS, FXR1, G3BP1, GABPA, GABPB1, GALK1, GALNT1, GALNT2, GATAD2B, GATD3, GBA2, GBA3, GBE1, GBP7, GCDH, GCHFR, GCKR, GCLC, GDA, GDPGP1, GFER, GGA2, GGH, GGT7, GHDC, GHITM, GIGYF2, GIMAP5, GIPC2, GIT2, GLB1, GLG1, GLS2, GLYAT, GLYATL1, GLYCTK, GMPR2, GMPS, GNAQ, GNG5, GNL2, GNL3, GNL3L, GOLGA2, GOLGB1, GOLM2, GOLPH3, GOLPH3L, GORAB, GORASP2, GOT1, GPATCH4, GPATCH8, GPD1, GPT, GRB14, GRHPR, GRWD1, GSK3A, GSS, GSTK1, GSTM3, GSTM4, GSTO1, GSTT2B, GTF2F2, GTF2H1, GTF2H3, GTF3C4, GTPBP4, GYS2, HAAO, HACL1, HADH, HADHA, HAGH, HAO1, HAO2, HCCS, HCFC1, HDAC2, HDAC4, HDAC6, HDHD3, HDHD5, HEBP1, HGD, HGH1, HIBADH, HIBCH, HIF1AN, HINT2, HLA-DPA1, HMGB2, HMGCL, HMGCS2, HMGN5, HNMT, HNRNPA0, HNRNPA3, HNRNPK, HNRNPL, HNRNPLL, HNRNPM, HNRNPU, HNRNPUL1, HOMER2, HOOK1, HPD, HPGD, HPS3, HS1BP3, HSCB, HSD17B10, HSD17B13, HSD17B8, HSPA5, HSPH1, HYCC1, HYI, IAH1, IDH3A, IDH3G, IDNK, IFT122, IGF2BP1, ILF3, IMMT, INHBE, INPP1, INPP5A, IPO11, IRF2BP1, IRF2BP2, IRF9, ISG20L2, ISOC1, IST1, ITPKC, IVD, KDM3B, KGD4, KHK, KIF13B, KLC1, KLHL22, KRT8, KTI12, KYAT1, L2HGDH, LACTB, LACTB2, LARP1, LARP4B, LARS1, LAS1L, LBR, LENG8, LEO1, LETMD1, LGALS3BP, LGALS4, LIG3, LIMD1, LIME1, LIMS2, LMNB1, LONP1, LPIN2, LRRC40, LRRC41, LRWD1, LSG1, LYRM4, MACF1, MACROD1, MACROH2A2, MAD1L1, MAD2L1, MAEA, MAGED1, MAGED2, MAIP1, MAN1B1, MAN2A1, MAN2A2, MAN2C1, MAP2K1, MAPDA, MAPK1, MAPK3, MAPRE1, MARCKS, MARVELD2, MASP1, MAT2A, MATR3, MBOAT7, MCAT, MCCC1, MCEE, MDH1, MDH2, MEAF6, MED10, MED22, MEMO1, METAP2, MFAP1, MGST1, MICALL1, MICOS13, MIMS1, MINDY1, MKRN2, MMUT, MOCOS, MOGS, MORC2, MORF4L2, MPHOSPH6, MPI, MPST, MRPL16, MRPL17, MRPL22, MRPL24, MRPL30, MRPL48, MRPS10, MRPS21, MRTO4, MSRA, MSTO1, MTA3, MTAP, MTCH2, MTFMT, MTHFD1, MTHFS, MTTP, MTUS1, MTX1, MVB12B, MVD, MXRA7, MYG1, MYL6B, MYLK, MYO18A, MYO7A, NAA10, NAA16, NAA50, NAGS, NAT2, NAT8, NAXD, NCBP3, NCOA2, NCOA5, NCOA7, NCSTN, NDRG2, NDUFAF7, NEK7, NELFA, NELFB, NELFE, NFIA, NHERF2, NHLRC2, NIFK, NIPBL, NIPSNAP3A, NIT2, NKIRAS2, NLRX1, NME1, NME2, NME3, NMNAT3, NNT, NOB1, NOL6, NOL8, NOL9, NOP58, NPLOC4, NSMCE2, NSMCE3, NT5C, NT5DC1, NT5DC2, NUBPL, NUCKS1, NUCLEOLIN, NUDT12, NUDT6, NUP107, NUP133, NUP188, NUP205, NUP214, NUP35, NUP37, NUP43, NUP54, NUP62, NUP88, NUP93, NUP98, NUTF2, NXF1, OCIAD2, OCRL, OGDH, OGDHL, OGFOD2, OMA1, ORMDL1, ORMDL3, OSBPL8, OTUD7B, OXLD1, OXNAD1, OXSM, P3H1, PAF1, PAFAH2, PAG1, PAGR1, PAK1IP1, PAK2, PALMD, PANK4, PAPOLA, PARP16, PAWR, PBLD, PCBD1, PCBD2, PCK2, PCMTD1, PDK3, PDK4, PDLIM2, PDLIM5, PDS5A, PDS5B, PDXP, PEA15, PEBP1, PELP1, PEX11G, PEX2, PEX5, PEX6, PFKFB1, PGAM1, PGAM5, PGM1, PGPEP1, PHAF1, PHB1, PHB2, PHIP, PHKA1, PHKA2, PHKB, PHKG2, PHLDB2, PHPT1, PHYHD1, PHYKPL, PI4KA, PIK3AP1, PIK3CA, PIPOX, PISD, PKN2, PKP2, PLAAT3, PLEKHA4, PLGRKT, PLSCR4, PM20D2, PNISR, PNMA2, PNPLA2, PNPLA8, PNPO, POGZ, POLG2, POLR2A, POLR2B, POLR2J, PON1, PON3, PPA2, PPCDC, PPCS, PPIA, PPM1A, PPP1R10, PPP1R2, PPP4C, PPP4R2, PPP4R3A, PPTC7, PRCC, PRDX1, PRDX3, PRDX5, PRG4, PRKAA1, PRKAB1, PRKAG1, PRKAR1A, PRKCA, PRMT1, PRODH2, PRRC2B, PRRC2C, PSD3, PSMA1, PSMA2, PSMA3, PSMA4, PSMA5, PSMA6, PSMB1, PSMB3, PSMB4, PSMB7, PSPC1, PTBP1, PTDSS1, PTGES2, PTGR2, PTGR3, PTMS, PTPN11, PTPN2, PTPN23, PTRH2, PTRHD1, PUDP, PUM1, PXK, PXMP2, PXMP4, PXN, PYCR2, PYGB, PYURF, QPRT, QRICH1, RAB17, RAB3GAP2, RALY, RANBP2, RAPGEF6, RASA1, RBCK1, RBKS, RBM12, RBM12B, RBM25, RBM27, RBM34, RBM39, RBM6, RBMX, RBMXL1, RCC2, RCOR1, RCOR3, RDH14, RDH5, REEP3, REEP5, REEP6, RELN, RETREG3, REXO2, RFX1, RHOT1, RIC8A, RIOX1, RMND1, RMND5A, RNF20, ROBO1, RPL7A, RPRD2, RPS6KA1, RRM1, RRP15, RRP36, RTCB, RTN4IP1, RTRAF, RUFY1, SAAL1, SAMD4B, SAMM50, SARAF, SARDH, SCAF8, SCAMP4, SCARB2, SCP2, SCRN2, SCRN3, SCYL2, SDC1, SDC2, SDHB, SDHC, SDR39U1, SDS, SDSL, SEC14L4, SEC16B, SELENBP1, SELENOO, SENP3, SENP8, SEPHS2, SEPSECS, SERF2, SERPINB6, SERPINH1, SETDB1, SETX, SF1, SF3A2, SF3B3, SF3B4, SF3B6, SFPQ, SFXN3, SFXN5, SH3BP4, SHARPIN, SHC1, SHFL, SHMT1, SHMT2, SIL1, SIPA1, SLC10A1, SLC12A7, SLC16A2, SLC1A1, SLC22A7, SLC25A10, SLC25A11, SLC25A22, SLC25A3, SLC25A40, SLC25A42, SLC27A5, SLC35A2, SLC35B2, SLC39A14, SLC44A1, SLC46A3, SLC47A1, SLC4A4, SLC6A1, SLC75A1, SLC7A2, SLMAP, SMAD5, SMAP2, SMARCA4, SMARCB1, SMARCC1, SMARCD2, SMARCE1, SMC1A, SMC3, SMC4, SMC5, SMC6, SMPD4, SMYD3, SNTA1, SNU13, SNX27, SNX30, SOAT1, SON, SPATA20, SPATS2L, SPG7, SPIN1, SPOUT1, SPR, SPRYD4, SRC, SREK1, SRFBP1, SRSF5, ST3GAL1, ST6GAL1, STAG1, STAP2, STARD10, STARD5, STAT5B, STIM2, STRBP, STXBP2, STXBP6, SUCLG1, SUCLG2, SUGP1, SULT1A1, SULT1A2, SUOX, SURF1, SYMPK, SYNE1, SZT2, TAOK3, TAPBPL, TAPT1, TARBP1, TAT, TBC1D15, TBC1D5, TBCE, TBL1XR1, TCOF1, TERF2, TERF2IP, TEX10, TEX2, TFR2, TGFBRAP1, THOC3, THTPA, TIA1, TIMM17A, TIMM21, TIMM29, TLE1, TM9SF2, TM9SF4, TMA7, TMBIM1, TMEM165, TMEM175, TMEM179B, TMEM53, TMEM87A, TMF1, TMT1B, TMUB2, TMX2, TNFAIP3, TNS2, TOP2A, TOP2B, TP53I3, TPI1, TPMT, TPP2, TPR, TPRN, TRA2B, TRABD, TRIM28, TRIP11, TSC1, TSR1, TST, TTC13, TTPAL, TUT4, TXLNG, TXNL4B, UBAP2L, UBE2N, UBE2Q1, UBE2V1, UBE2V2, UBQLN2, UBQLN4, UBR1, UFD1, UGP2, UGT2B15, UGT2B7, UHRF2, URB2, UROC1, USP10, USP11, USP30, USP34, USP4, USP5, UTP11, UTP15, UTP23, UTP6, UVRAG, VIRMA, VPS13A, VPS45, VPS72, VPS8, VRK1, WAPL, WARS2, WDR11, WDR13, WDR18, WDR19, WDR44, WDR48, WDR5, WDR55, WDR7, WDR70, WDR75, WDR77, WDR82, WIPF2, WTAP, XDH, XPNPEP3, YARS1, YARS2, YIF1B, YIPF4, YIPF5, YLPM1, YOD1, YTHDC1, YTHDF2, YTHDF3, ZBTB20, ZC3H13, ZC3H18, ZC3H7A, ZFYVE16, ZNF706, ZNF787
Column: mmc7.xlsx-Table_S7-Table_S7_Proteins_correlated_with_LTA4H_in_CHCC-HBV_proteomic_cohort_Related_to_Figure_S9

Paper: PMC11970384
